Paper: PMC8496849
Source: Rummagene, which extracts columns of genes from supplementary tables. Genes are given as human symbols even where the study used another organism, and not in the table's order.

Column: pgen.1009803.s006.xlsx-A_Genes_UPREGULATED-Gene
Caption: 75 significantly upregulated genes, and 109 significantly downregulated genes (Tables A and B in **S1 Table**)  List of genes that are differentially expressed in individuals with SNIP1-related disorder.Genes were identified by whole transcriptome sequencing studies of six affected individuals and sex-matched controls, with a false discovery rate (FDR) adjusted p-value of <0.05 and ranked by log fold change (logFC). (A) List of 75 significantly upregulated genes. (B) List of 109 significantly downregulated genes.(XLSX)  Click here for additional data file
Genes (69): ST14 CENPP ADD2 CR2 SOX5 RAB30 CPNE5 DTX1 SARDH CDH4 SYT1 FBLN2 TMEM273 PDE9A PDE7B EPSTI1 BLNK KLHL14 TLE1 LIX1 LARGE1 LINGO2 FAM110B PNPLA7 PCDH9 PTK2 AFF3 PLEKHG1 FCRL2 FBN2 LRRC7 OLFM2 PTPRS PARM1 MTCL1 PTPRK EBF1 ZNF496 TMEM163 EPAS1 IFNLR1 CACHD1 HS3ST1 SNTG2 ADGRA3 ROBO1 MPPED2 ATP9A CNTNAP2 PTPRN2 SYN3 ESR1 LPAR5 RAPGEF5 CPNE4 CDCA7L LAMC1 PARD3 BLK FCRL5 MOXD1 BCL7A FLT1 MYO1E PRICKLE1 PPP1R9A HVCN1 CD38 FCRL1

Column: pgen.1009803.s006.xlsx-B_Genes_DOWNREGULATED-Gene
Genes (83): RPL26 PCDH10 ODC1 PCDHGA1 RNASEL HDC F2RL1 ZNF425 PTPRD SGK1 IRAG1 SELENBP1 MYO1D TIGD3 ATP5PD BEND3 GSKIP SLC25A43 STRADB MARCHF8 EPB42 EYA4 HBE1 GALNT5 SMIM35 SNCA C10orf53 GSPT2 NR5A1 RGS2 TNS1 GREB1 ZMAT2 KLF1 UBXN2A HFM1 RPS27A CAVIN4 KCNQ4 UNC45B ANKRD30BL TSNARE1 HBD PAFAH1B1 F11R CMTM2 CCSAP E2F3 BMPR1A TOR1AIP1 S100A8 TMCC2 PI4KB PTPN1 ERO1B HEMGN CFD SLCO5A1 SPTB SLFN14 DCAF12 KCNJ6 HMCN2 ANKRD28 E2F2 ZNF208 CXCL8 ANO9 ACVR1C AIF1 PLXND1 FLACC1 FARP1 SLC4A1 ACTR5 TRPC1 ZNF254 HS6ST3 DKK2 PLEKHA7 GLUL DHRS9 ABCC6

Column: pgen.1009803.s007.xlsx-Table_S2A_Clinical_UPREGULATED-Unnamed_0
Caption: clinical features in affected individuals enrolled on this study (Tables A and B in **S2 Table**)  Genes with an identified clinical association that are up/downregulated in individuals with SNIP1-related disorder.Tissues expressing each gene, including tissue of highest expression and known clinical associations are detailed. (A) List of 11 genes with an associated clinical phenotype that are upregulated (log fold change (logFC) >1.5) in individuals with SNIP1-related disorder. (B) List of 32 genes with an associated clinical phenotype that are downregulated (log fold change (logFC) <-1.5) in individuals with SNIP1-related disorder. GU; genitourinary, GTC; generalised tonic clonic seizures, SLE; systemic lupus erythematosus, SBH; subcortical band heterotopia, DSD; disorder of sexual development, CRC; colorectal cancer.(XLSX)  Click here for additional data file
Genes (11): SOX5 MTCL1 PARM1 LINGO2 PPP1R9A LRRC7 CNTNAP2 CPNE4 SYT1 CR2 ROBO1

Column: pgen.1009803.s007.xlsx-Table_S2B_Clinical_DOWNREGULAT-Unnamed_0
Genes (32): PCDH10 KCNQ4 HBD BMPR1A CXCL8 PAFAH1B1 CAVIN4 TOR1AIP1 RPS27A SLC25A43 NR5A1 EPB42 MYO1D SELENBP1 FARP1 UBXN2A KLF1 TSNARE1 UNC45B ANO9 HBE1 PTPN1 EYA4 PTPRD RPL26 TNS1 SLC4A1 PLXND1 CFD HDC BEND3 SNCA
